Source: Rummagene, which extracts columns of genes from supplementary tables. Genes are given as human symbols even where the study used another organism, and not in the table's order.

Genes (9): CFLAR, GAPDH, DUSP4, MIDN, GPR183, GADD45B, SYK, PAFAH1B3, CKB
Column: biomolecules-15-00949.nxml-Table_2-Gene

Genes (20): CCN2, SERPINE1, COL9A2, THBS1, TIMP1, RPL36A-HNRNPH2, RPS16, RPL37A, RPLP1, RPS29, PLAT, RPLP2, SOX9, RPL34, PLAU, CCL5, RPL38, RPS18, RPL28, MMP12
Column: biomolecules-15-00949.nxml-Table_3-Top_10_Hub_Genes_in_Control_vs_H2O2_Group_Comparison

Paper: PMC12292506
